Gene lists read by software from the paper's tables and supplementary files (Rummagene). Names were converted to human gene symbols, whatever the organism studied; row order is not kept.

Genes (10): ADIPOQ, ADRB3, CIDEA, DIO2, ELOVL3, FABP4, FGF21, LEP, PRDM16, UCP1
Column: 41598_2022_13610_MOESM1_ESM.docx-5-Gene
Caption: array screening, we used pooled samples derived from 12 female individuals. (demographic data Table **S1**)  Supplementary Information

Paper: PMC9187663
